Source: Rummagene, which extracts columns of genes from supplementary tables. Genes are given as human symbols even where the study used another organism, and not in the table's order.

Genes (810): ABHD11, ABLIM1, ACAA1, ACAA2, ACADM, ACADS, ACADVL, ACAT1, ACO2, ACOT1, ACOT2, ACSL1, ACSL5, ACSS1, ACTA1, ACTA2, ACTB, ACTBL2, ACTC1, ACTG1, ACTN1, ACTN2, ACTN4, ACTR3, ADA, ADGRG4, ADH1B, ADH1C, ADPRHL1, AGR2, AGR3, AHCYL1, AHCYL2, AHNAK, AIFM1, AK1, AK2, AK3, AKR1A1, AKR1B1, AKR1B10, AKR1C3, AKR1D1, ALB, ALDH18A1, ALDH1A1, ALDH2, ALDH4A1, ALDH5A1, ALDOA, ALDOB, ALDOC, ALPI, ALYREF, AMBP, ANKRD2, ANKRD62, ANP32A, ANPEP, ANXA1, ANXA10, ANXA11, ANXA13, ANXA2, ANXA4, ANXA5, ANXA6, AOC1, AOC3, APCS, APOA1, APOA4, APOC3, APOE, APOO, ARF1, ARF3, ARF4, ARL6IP5, ARPC3, ARPC4, ASAP2, ASPN, ASS1, ATM, ATP12A, ATP1A1, ATP2A2, ATP5F1A, ATP5F1B, ATP5F1C, ATP5F1D, ATP5F1E, ATP5IF1, ATP5ME, ATP5MG, ATP5PB, ATP5PD, ATP5PF, ATP5PO, B2M, BDH2, CA1, CA2, CALD1, CALM3, CALML5, CALR, CAP1, CAPG, CAPN1, CAPN5, CAPNS1, CAPZA1, CAPZA2, CASQ2, CAT, CAV1, CAVIN1, CBR1, CBR3, CCAR2, CCDC6, CCDC88A, CCT3, CCT6A, CCT8, CD36, CD44, CD59, CD99, CDH13, CDH17, CDH2, CDHR2, CES2, CFL1, CHCHD2, CHCHD3, CHGA, CHP1, CKB, CKM, CKMT2, CLCA1, CLTC, CLU, CMA1, CMBL, CMPK1, CNDP2, CNN1, COL14A1, COL1A2, COL3A1, COL4A1, COL4A2, COL4A3, COL5A2, COL6A1, COL6A2, COL6A3, COPA, COPB2, COQ9, CORO1B, COTL1, COX4I1, COX5A, COX5B, COX6B1, COX6C, COX7A2, COXFA4, CPA3, CPS1, CPT1A, CPT1B, CPT2, CRAT, CRP, CRYAB, CRYM, CRYZ, CS, CSNK2A1, CSNK2A3, CSRP1, CSRP3, CTNND1, CTSB, CTSD, CTSZ, CXCL12, CYB5A, CYB5R3, CYBRD1, CYC1, CYCS, CYP3A4, CYP3A5, CYP3A7, DCD, DCXR, DDC, DDX39A, DECR1, DEFA3, DEFA5, DEFA6, DES, DGLUCY, DHRS4, DHX9, DLAT, DLD, DLST, DMD, DNPEP, DPT, DPYSL2, DSG1, DSP, DYNC1H1, ECH1, ECHS1, ECI1, EEF1A1, EEF1A2, EEF1D, EEF2, EHD2, EIF2S1, EIF4A1, EIF4A2, EIF4H, EMILIN1, EML4, ENO1, ENO3, EPB41L3, EPCAM, EPHX1, EPHX2, EPRS1, EPS8L3, EPX, ERAP1, ETFA, ETFB, ETFDH, ETHE1, EZR, FABP1, FABP2, FABP3, FAM3C, FBN1, FBN2, FBP1, FCGBP, FGA, FGB, FGG, FH, FHL2, FLNA, FLNB, FLNC, FN1, FOXL3, FTL, GANAB, GAPDH, GARIN4, GAST, GATD3, GDI2, GFPT1, GFPT2, GIP, GLUD1, GMDS, GNA12, GNA13, GNAI1, GNAI2, GNAI3, GNAL, GNAO1, GNAS, GNAT1, GNAT2, GNAT3, GNB1, GNB2, GNB4, GNG12, GOLM1, GOT1, GOT2, GPA33, GPD1, GPD1L, GPI, GSN, GSTA1, GSTA2, GSTA3, GSTK1, GSTO1, GSTP1, H1-0, H1-10, H1-4, H1-5, H2AC1, H2AC12, H2AC14, H2AC20, H2AC6, H2AJ, H2AZ1, H2AZ2, H2BC11, H2BC12, H2BC13, H2BC14, H2BC15, H2BC17, H2BC18, H2BC21, H2BC3, H2BC5, H2BC9, H3-4, HADH, HADHA, HADHB, HAGH, HBB, HBD, HDHD3, HEBP1, HK1, HKDC1, HLA-A, HLA-C, HLA-DRB3, HLA-DRB5, HMGB1, HMGCS2, HNRNPA1, HNRNPA2B1, HNRNPA3, HNRNPC, HNRNPCL1, HNRNPCL2, HNRNPCL3, HNRNPD, HNRNPDL, HNRNPF, HNRNPK, HNRNPM, HNRNPR, HNRNPU, HP, HP1BP3, HPGD, HRC, HRNR, HSD17B10, HSD17B2, HSDL2, HSP90AA1, HSP90AB1, HSP90B1, HSPA1B, HSPA5, HSPA6, HSPA8, HSPA9, HSPB1, HSPB6, HSPB7, HSPD1, HSPE1, HSPG2, HYOU1, IDH1, IDH2, IDH3A, IDH3B, IMMT, INA, IQGAP1, IQGAP2, ITLN1, ITSN2, JCHAIN, JUP, KGD4, KPRP, KRT1, KRT10, KRT13, KRT14, KRT16, KRT17, KRT18, KRT19, KRT2, KRT20, KRT27, KRT5, KRT6A, KRT8, KRT9, LAMA2, LAMA5, LAMB2, LAMC1, LAMP2, LAP3, LASP1, LDB3, LDHA, LDHB, LGALS1, LGALS3, LGALS4, LIMA1, LMAN1, LMNA, LMNB1, LMNB2, LMO7, LOC102724023, LUM, LYZ, MAOA, MAOB, MATR3, MB, MDH1, MDH2, MDK, MFAP5, MGST3, MIF, MISP, MPST, MSL1, MSN, MT-ATP6, MT-CO2, MTDH, MTTP, MUC2, MUC5AC, MUC6, MVP, MYADM, MYBPC3, MYH1, MYH11, MYH13, MYH14, MYH15, MYH3, MYH6, MYH7, MYH9, MYL12A, MYL12B, MYL2, MYL3, MYL4, MYL5, MYL6, MYL9, MYLK, MYO1A, MYO1C, MYO1D, MYO7B, MYOM1, MYOM3, MYOZ2, NAPRT, NDRG1, NDUFA10, NDUFA11, NDUFA12, NDUFA13, NDUFA2, NDUFA5, NDUFA6, NDUFA8, NDUFA9, NDUFB10, NDUFB11, NDUFB2, NDUFB4, NDUFB5, NDUFB6, NDUFB7, NDUFB8, NDUFB9, NDUFS1, NDUFS2, NDUFS3, NDUFS5, NDUFS6, NDUFS7, NDUFV1, NDUFV2, NEBL, NEDD8, NHERF1, NID1, NID2, NIPSNAP1, NIPSNAP2, NME1, NME2, NNT, NONO, NPM1, NUCB1, NUCLEOLIN, OAT, OBSCN, OGDH, OGN, ORM1, ORM2, OTC, OXCT1, P4HB, PBLD, PCBP1, PCK2, PCMT1, PCSK1N, PDCD4, PDHA1, PDHB, PDHX, PDIA3, PDIA4, PDIA6, PDK4, PDLIM1, PDLIM5, PDLIM7, PDXDC1, PEBP1, PFKM, PFN1, PGAM1, PGD, PGK1, PGM1, PGM5, PGRMC1, PGRMC2, PHB1, PHB2, PIGR, PKM, PKP2, PLA2G2A, PLA2G2E, PLEC, PLEKHO1, PLIN3, PLN, PNP, POR, PPA1, PPIA, PPIB, PPM1A, PPM1B, PRDX1, PRDX2, PRDX3, PRDX6, PRKAR2A, PRPH, PRR36, PRSS1, PRSS2, PSAP, PSMA1, PSMA4, PSMA5, PSMB10, PSMB3, PSMB9, PSMC6, PSME1, PTBP1, PTPN1, PTPN14, PYGB, PYGM, QARS1, RAB10, RAB14, RAB15, RAB1A, RAB1B, RAB33B, RAB39A, RAB5A, RAB5B, RAB5C, RAB6A, RAB6B, RABEP1, RAC1, RAC2, RAC3, RACK1, RAD23B, RAP1A, RAP1B, RBM3, RBP2, REEP6, REG3A, RET, RNH1, RNPEP, RPL10A, RPL13, RPL15, RPL18, RPL19, RPL23, RPL24, RPL26, RPL27A, RPL3, RPL31, RPL34, RPL35, RPL36, RPL4, RPL6, RPL7, RPL7A, RPL8, RPN1, RPS10, RPS11, RPS13, RPS14, RPS16, RPS18, RPS19, RPS2, RPS20, RPS21, RPS25, RPS27A, RPS3, RPS3A, RPS4X, RPS5, RPS6, RPS9, RPSA, RRBP1, RTN4, S100A11, S100A6, S100A9, SAMM50, SAR1B, SARS2, SCG2, SDHA, SDHB, SEC23A, SELENBP1, SEPTIN7, SERPINA1, SERPINA3, SERPINB1, SERPINB6, SFN, SFPQ, SFXN1, SH3BGRL3, SI, SLC25A1, SLC25A11, SLC25A12, SLC25A24, SLC25A3, SLC25A4, SLC37A4, SLC4A1, SLC6A19, SMIM24, SMYD1, SNRPD3, SNTA1, SORBS1, SORBS2, SPP2, SPTAN1, SPTBN1, SRL, SRSF2, SRSF3, SRSF4, SRSF5, SRSF6, SRSF7, SRSF8, STIP1, STOM, STOML2, SUB1, SUCLA2, SUCLG1, SUCLG2, SULT1A1, SULT1A2, SULT1A4, SULT2A1, SUPT6H, SYNCRIP, SYNJ2BP, SYNPO2, TAF15, TAGLN, TAGLN2, TALDO1, TCP1, TENM3, TFAM, TFF1, TFF2, TGM2, TGM3, TINAGL1, TKFC, TLN1, TM9SF4, TMEM109, TMEM205, TMPO, TNC, TNNC1, TNNI3, TNNT2, TPI1, TPM1, TPM2, TPM3, TPP1, TPSAB1, TRAP1, TSPAN8, TST, TTN, TUBA1B, TUBA1C, TUBA4A, TUBB, TUBB4B, TUFM, TXNDC17, TXNDC5, TYMP, U2AF1, UBA1, UBA52, UBB, UBC, UGDH, UGT2B17, UQCRB, UQCRC1, UQCRC2, UQCRFS1, UQCRH, UQCRQ, UTS2, VAPA, VASP, VCL, VCP, VDAC1, VDAC2, VDAC3, VIL1, VIM, VTN, WDR1, XIRP1, XRCC6, YWHAB, YWHAE, YWHAZ
Column: 12014_2024_9500_MOESM3_ESM.xlsx-CRN-H-1_ALL-I-3_FAIMS-Gene_Symbol

Genes (980): A1BG, A2M, ABLIM1, ACAA2, ACADM, ACADSB, ACADVL, ACAT1, ACO1, ACO2, ACOT1, ACOT2, ACSL1, ACSS1, ACTA1, ACTB, ACTC1, ACTG1, ACTN1, ACTN2, ACYP2, ADAMTS1, ADAMTSL3, ADAMTSL4, ADAR, ADH5, ADPRHL1, AEBP1, AFG3L2, AGL, AHCY, AHNAK, AHSG, AIFM1, AK1, AK2, AK3, AK4, AKR1A1, AKR1B1, AKR1C1, AKR1C3, AKR1C4, ALB, ALDH2, ALDH4A1, ALDH5A1, ALDH6A1, ALDH7A1, ALDH9A1, ALDOA, ALDOC, AMBP, ANG, ANGPTL1, ANGPTL2, ANKRD11, ANKRD2, ANXA1, ANXA11, ANXA2, ANXA3, ANXA5, ANXA6, ANXA7, AOC3, AP1AR, APCS, APOA1, APOA2, APOA4, APOA5, APOB, APOC1, APOC3, APOD, APOE, APOF, APOH, APOL1, APOO, AQP1, ARG1, ARHGDIA, ARL6IP5, ARPC2, ARPC4, ASAH1, ASL, ASPH, ASPN, ATAD3A, ATAD3B, ATAD3C, ATP1A1, ATP1B1, ATP2A2, ATP5F1A, ATP5F1B, ATP5F1C, ATP5F1D, ATP5F1E, ATP5ME, ATP5MF, ATP5MG, ATP5MK, ATP5PB, ATP5PD, ATP5PF, ATP5PO, ATP8B4, ATR, AUH, AZGP1, BAG3, BCAT2, BCKDHA, BGN, BLMH, BLVRA, BLVRB, BPGM, BSG, C1QA, C1QC, C1QTNF5, C3, C4BPA, C5, C6, C7, C8A, C8B, C8G, C9, CA1, CA2, CALM3, CALML5, CALR, CALU, CAMK2B, CAMK2D, CAMK2G, CAP1, CAP2, CAPN1, CAPNS1, CAPNS2, CAPZA2, CAPZB, CASP14, CASQ2, CAT, CAV1, CAVIN1, CAVIN2, CAVIN4, CBR1, CBR3, CCDC14, CCDC80, CCN1, CCNA1, CCT5, CCT6A, CCT7, CD163, CD36, CD59, CDC42BPG, CDH1, CDH13, CDH2, CEP70, CES2, CFAP65, CFH, CFHR1, CFHR2, CFHR3, CFHR5, CFL2, CFP, CHCHD3, CHCHD7, CHRD, CHST14, CILP, CKAP4, CKB, CKM, CKMT2, CLEC3B, CLTC, CLU, CMA1, CMBL, CNDP2, CNTN4, COL11A1, COL12A1, COL14A1, COL15A1, COL18A1, COL1A2, COL3A1, COL4A1, COL4A2, COL4A3, COL5A1, COL5A3, COL6A1, COL6A2, COL6A3, COL6A6, COL8A1, COQ5, COQ6, COQ8A, COQ9, CORO1A, COX4I1, COX5A, COX5B, COX6B1, COX6C, COX7A1, COX7C, COXFA4, CP, CPA3, CPB2, CPNE2, CPNE3, CPNE4, CPNE5, CPNE7, CPNE8, CPNE9, CPT1B, CPT2, CRAT, CRIP2, CRLF1, CRMP1, CRP, CRYAB, CRYM, CRYZ, CS, CSNK2A1, CSNK2A3, CSRP1, CSRP3, CSTA, CSTB, CTNNA3, CTNNB1, CTSB, CTSD, CTSG, CTSZ, CXCL12, CYB5R1, CYB5R3, CYC1, CYCS, DARS2, DBI, DBT, DCD, DCN, DCTN2, DCXR, DDOST, DDX39A, DDX49, DDX5, DECR1, DEFA3, DENND5B, DES, DGLUCY, DKK3, DLAT, DLD, DLST, DMD, DNM1L, DPT, DPYSL2, DRC11L, DSC1, DSG1, DSG2, DSP, DUSP3, DUT, DYNC1H1, DYNC1I2, DYNC2H1, DYNLL2, DYSF, ECHS1, ECI1, ECI2, ECM1, ECM2, EEF1A1, EEF1A2, EEF2, EFEMP1, EFEMP2, EFHD2, EHD2, EHD4, EIF3L, EIF4A1, EIF4A2, EIF5A2, EIF5AL1, EMD, EMILIN1, ENO1, ENO3, ENTPD6, EPHX1, ETFA, ETFB, ETFDH, ETHE1, EZR, F10, F11, F12, F13A1, F2, F9, FABP3, FABP4, FABP5, FAM186B, FBLN1, FBLN2, FBLN5, FBN1, FBN2, FERMT2, FGA, FGB, FGF18, FGG, FH, FHL1, FHL2, FLG, FLG2, FLNA, FLNC, FLT1, FN1, FN3K, FTH1, FUBP1, FUBP3, GAPDH, GASK1B, GATD3, GBE1, GC, GCDH, GDI2, GGH, GLO1, GLRX, GLUD1, GMDS, GNB2, GOLIM4, GOT1, GOT2, GPC1, GPD1, GPD1L, GPI, GRHPR, GSDMA, GSN, GSTK1, GSTM3, GSTO1, GSTP1, GYS1, H1-0, H1-10, H1-2, H1-3, H1-4, H2AC12, H2AC14, H2AC20, H2AC6, H2AJ, H2AZ1, H2AZ2, H2BC11, H2BC12, H2BC13, H2BC14, H2BC15, H2BC17, H2BC18, H2BC21, H2BC3, H2BC5, H2BC9, HABP2, HADH, HADHA, HADHB, HAPLN1, HBB, HBD, HBG1, HBG2, HEBP2, HIBADH, HINT2, HK1, HMCN1, HMGCS2, HNRNPA1, HNRNPA1L2, HNRNPA2B1, HNRNPA3, HNRNPC, HNRNPD, HNRNPDL, HNRNPH3, HNRNPK, HNRNPM, HNRNPU, HP, HP1BP3, HPSE2, HPX, HRC, HRG, HRNR, HSD17B10, HSDL2, HSP90AA1, HSP90AB1, HSP90B1, HSPA5, HSPA6, HSPA8, HSPA9, HSPB1, HSPB2, HSPB6, HSPB7, HSPB8, HSPD1, HSPE1, HSPG2, HTRA3, IARS2, IDH1, IDH2, IDH3A, IDH3B, IGFALS, IGFBP5, IGFBP7, IGLL1, IL17D, IMMT, INA, IQGAP1, ITGA7, ITGB1, ITIH1, ITIH2, ITIH3, ITIH4, IVD, JUP, KCTD1, KIF20B, KIF7, KLKB1, KNG1, KPLCE, KPNB1, KPRP, KRT1, KRT10, KRT14, KRT15, KRT16, KRT17, KRT18, KRT19, KRT2, KRT27, KRT3, KRT34, KRT36, KRT4, KRT5, KRT6A, KRT77, KRT78, KRT8, KRT80, KRT85, KRT86, KRT9, LAMA2, LAMA4, LAMA5, LAMB1, LAMB2, LAMC1, LAMP2, LANCL1, LAP3, LBP, LDB3, LDHB, LDHD, LFNG, LGALS1, LGALS3, LMAN1, LMNA, LMNB2, LONP1, LPL, LRG1, LRPPRC, LRRC26, LTF, LUM, LYZ, MAB21L4, MACROH2A1, MAGI2, MAN1A1, MAOA, MAOB, MAPK10, MAPK11, MAPK12, MAPK13, MAPK14, MAPK8, MAPK9, MARK4, MASP1, MATR3, MB, MCCC1, MCCC2, MDH1, MDH2, MDK, ME2, MFAP2, MFAP4, MFAP5, MFGE8, MGP, MGST3, MLIP, MLYCD, MMAB, MMP23B, MPI, MSN, MTHFD1, MTX2, MYBPC3, MYH1, MYH10, MYH13, MYH14, MYH3, MYH4, MYH6, MYH7, MYH7B, MYH9, MYL12A, MYL12B, MYL2, MYL3, MYL4, MYL5, MYL6, MYLK, MYLK2, MYLK3, MYLK4, MYOC, MYOM1, MYOM3, MYOZ2, NDNF, NDUFA1, NDUFA10, NDUFA11, NDUFA12, NDUFA13, NDUFA2, NDUFA5, NDUFA8, NDUFA9, NDUFAB1, NDUFB10, NDUFB11, NDUFB2, NDUFB4, NDUFB5, NDUFB6, NDUFB7, NDUFB8, NDUFC2, NDUFS2, NDUFS5, NDUFS6, NDUFS7, NDUFS8, NDUFV1, NDUFV2, NEBL, NID1, NID2, NIPSNAP2, NIPSNAP3B, NME1, NME2, NNT, NPEPPS, NPM1, NPTN, NTN1, NUCLEOLIN, NUDT4, OBSCN, OGDH, OLA1, OLFML1, OLFML3, OPA1, ORM2, OTUB1, OXCT1, P2RY8, P4HB, PAFAH1B2, PALLD, PALMD, PAMR1, PARK7, PCBD1, PCBP1, PCCA, PCCB, PCLO, PCMT1, PCOLCE, PCOLCE2, PCSK6, PCYOX1, PDE3A, PDGFRL, PDHA1, PDHB, PDHX, PDIA3, PDIA4, PDIA6, PDK4, PDLIM1, PDLIM3, PDLIM5, PEBP1, PFKM, PFKP, PFN1, PGAM1, PGAM2, PGK1, PGLYRP2, PGM1, PGM5, PHB1, PHB2, PKHD1, PKM, PKP1, PKP2, PLA2G2A, PLCXD3, PLEC, PLG, PLIN4, PLN, PLOD1, PLOD2, PNPO, PODN, POF1B, POSTN, POTEI, PPA1, PPIA, PPIB, PPIF, PPP1R12B, PPP1R12C, PPP1R7, PPP5C, PRDX1, PRDX2, PRDX3, PRDX5, PRDX6, PRELP, PREX2, PRG4, PRKAR2A, PRPH, PRPS1, PRPS2, PRX, PSAP, PSMA2, PSMA5, PSMB6, PSMC3, PSMD3, PTBP1, PTBP3, PTGDS, PTGES2, PTGR1, PTN, PTPN1, PTPN11, PXDN, PYGB, PYGM, QSOX1, RAB15, RAB1B, RAB2A, RAB2B, RAB33B, RAB39A, RAB5B, RAB6A, RAB6B, RABEP1, RAC1, RAC2, RAC3, RAD23A, RAD23B, RALGAPA2, RAN, RANBP17, RAPGEF5, RARRES2, RBMX, RBMXL2, RBP4, REXO2, RHOA, RHOB, RHOC, RNASE4, RNF17, RPL14, RPL15, RPL23, RPL26, RPL26L1, RPL27, RPL31, RPL34, RPL35, RPL35A, RPL6, RPL7, RPL8, RPL9, RPN1, RPS16, RPS20, RPS27A, RPS3, RPS4X, RRAS, RRAS2, RTN4, RYR2, S100A1, S100A10, S100A14, S100A16, S100A4, S100A6, S100A8, S100A9, SAA1, SAA4, SAMM50, SCLT1, SDHA, SDHB, SDK2, SELENBP1, SELENOO, SELENOP, SEMA3C, SERPINA1, SERPINA3, SERPINA4, SERPINB10, SERPINB12, SERPINB6, SERPINC1, SERPIND1, SERPINE2, SERPINF1, SERPING1, SFN, SFPQ, SFRP1, SGCG, SH3BGRL3, SLC25A11, SLC25A12, SLC25A3, SLC25A4, SLC2A1, SLC4A1, SLIT2, SMOC2, SMYD1, SOD1, SOD3, SORBS1, SORBS2, SPON1, SPP2, SPR, SPRR2A, SPRR2B, SPRR2D, SPRR2E, SPRR2F, SPRR2G, SPTAN1, SPTB, SPTBN1, SRL, SRPX, SRPX2, SRSF1, SRSF3, SRSF7, ST13, STAT3, STAU1, STAU2, STOM, STOML2, SUCLA2, SUCLG1, SUCLG2, SUPT6H, SVEP1, SYNPO2, SYNPO2L, TAGLN, TAGLN2, TALDO1, TANGO2, TCAP, TCP1, TCP11L2, TF, TFAM, TGFBI, TGM2, TGM3, THBS4, TIMP3, TINAGL1, TLN1, TLN2, TMED10, TMEM109, TMEM126A, TMEM143, TMEM205, TMEM212, TMEM43, TMOD1, TMSB4X, TNC, TNNC1, TNNI1, TNNI3, TNNT2, TOM1, TPI1, TPM1, TPM2, TPM3, TPM4, TPP1, TPSAB1, TPSD1, TPT1, TRAP1, TSKU, TST, TSTD1, TTC3, TTN, TTR, TUBA1B, TUBA1C, TUBA4A, TUBB2A, TUBB2B, TUBB3, TUBB4B, TUFM, TXN, TXNRD1, UBA1, UBA52, UBB, UBC, UBE2N, UGDH, UGP2, UNC45B, UQCRB, UQCRC1, UQCRC2, UQCRFS1, UQCRH, UQCRQ, UTS2, VAPA, VCAN, VCL, VCP, VDAC1, VDAC2, VDAC3, VIM, VIT, VPS35, VTN, WDR1, WNT4, XIRP1, XRCC6, YWHAG, YWHAZ, ZWINT
Column: 12014_2024_9500_MOESM3_ESM.xlsx-CRN-H-1_ATTR-H-9_FAIMS-Ensembl_Gene_ID

Genes (1050): A1BG, A2M, ABLIM1, ACAA2, ACADM, ACADSB, ACADVL, ACAT1, ACO1, ACO2, ACOT1, ACOT2, ACSL1, ACSS1, ACTA1, ACTB, ACTC1, ACTG1, ACTN1, ACTN2, ACYP2, ADAMTS1, ADAMTSL3, ADAMTSL4, ADAMTSL5, ADAR, ADH1B, ADH5, ADPRHL1, AEBP1, AFG3L2, AGL, AGT, AHCY, AHNAK, AHSG, AIFM1, AK1, AK2, AK3, AK4, AKR1A1, AKR1B1, AKR1C1, AKR1C3, AKR1C4, ALB, ALDH2, ALDH4A1, ALDH5A1, ALDH6A1, ALDH7A1, ALDH9A1, ALDOA, ALDOC, ALYREF, AMBP, ANG, ANGPTL1, ANGPTL2, ANKRD11, ANKRD2, ANXA1, ANXA11, ANXA2, ANXA3, ANXA5, ANXA6, ANXA7, AOC3, AP1AR, APCS, APOA1, APOA2, APOA4, APOA5, APOB, APOC1, APOC3, APOD, APOE, APOF, APOH, APOL1, APOO, AQP1, ARG1, ARHGDIA, ARL6IP5, ARPC2, ARPC4, ASAH1, ASL, ASPH, ASPN, ATAD3A, ATAD3B, ATAD3C, ATP1A1, ATP1B1, ATP2A2, ATP5F1A, ATP5F1B, ATP5F1C, ATP5F1D, ATP5F1E, ATP5IF1, ATP5ME, ATP5MF, ATP5MG, ATP5MK, ATP5PB, ATP5PD, ATP5PF, ATP5PO, ATP8B4, ATR, AUH, AZGP1, B2M, BAG3, BCAT2, BCKDHA, BDH1, BGN, BLMH, BLVRA, BLVRB, BPGM, BSG, BTBD7, C1QA, C1QB, C1QC, C1QTNF5, C1R, C2, C3, C4A, C4BPA, C5, C6, C7, C8A, C8B, C8G, C9, CA1, CA2, CALM3, CALML5, CALR, CALU, CAMK2B, CAMK2D, CAMK2G, CANX, CAP1, CAP2, CAPN1, CAPNS1, CAPNS2, CAPZA2, CAPZB, CASP14, CASQ2, CAT, CAV1, CAVIN1, CAVIN2, CAVIN4, CBR1, CBR3, CCDC14, CCDC80, CCL18, CCN1, CCNA1, CCT5, CCT6A, CCT7, CD163, CD36, CD59, CDC42BPG, CDH1, CDH13, CDH2, CDSN, CEP70, CES2, CFAP65, CFB, CFD, CFH, CFHR1, CFHR2, CFHR3, CFHR5, CFL2, CFP, CHCHD3, CHCHD7, CHRD, CHST14, CILP, CKAP4, CKB, CKM, CKMT2, CLEC3B, CLIC1, CLTC, CLU, CMA1, CMBL, CNDP2, CNTN4, COL11A1, COL12A1, COL14A1, COL15A1, COL18A1, COL1A2, COL3A1, COL4A1, COL4A2, COL4A3, COL5A1, COL5A3, COL6A1, COL6A2, COL6A3, COL6A6, COL8A1, COQ5, COQ6, COQ8A, COQ9, CORO1A, COX4I1, COX5A, COX5B, COX6B1, COX6C, COX7A1, COX7C, COXFA4, CP, CPA3, CPB2, CPNE2, CPNE3, CPNE4, CPNE5, CPNE6, CPNE7, CPNE8, CPNE9, CPT1B, CPT2, CRAT, CRIP2, CRLF1, CRMP1, CRP, CRYAB, CRYM, CRYZ, CS, CSNK2A1, CSNK2A3, CSRP1, CSRP3, CSTA, CSTB, CTNNA3, CTNNB1, CTSB, CTSD, CTSG, CTSZ, CXCL12, CYB5R1, CYB5R3, CYC1, CYCS, DARS2, DBI, DBT, DCD, DCN, DCTN2, DCXR, DDOST, DDT, DDX39A, DDX39B, DDX49, DDX5, DECR1, DEFA3, DENND5B, DES, DGLUCY, DHRS4, DKK3, DLAT, DLD, DLST, DMD, DNAJA3, DNM1L, DPT, DPYSL2, DRC11L, DSC1, DSG1, DSG2, DSP, DUSP3, DUT, DYNC1H1, DYNC1I2, DYNC2H1, DYNLL2, DYSF, ECH1, ECHS1, ECI1, ECI2, ECM1, ECM2, EEF1A1, EEF1A2, EEF2, EFEMP1, EFEMP2, EFHD2, EHD2, EHD4, EIF3L, EIF4A1, EIF4A2, EIF5A, EIF5A2, EIF5AL1, ELANE, EMD, EMILIN1, ENO1, ENO3, ENTPD6, EPHX1, ETFA, ETFB, ETFDH, ETHE1, EZR, F10, F11, F12, F13A1, F2, F9, FABP3, FABP4, FABP5, FADS6, FAM186B, FBLN1, FBLN2, FBLN5, FBN1, FBN2, FERMT2, FGA, FGB, FGF18, FGG, FH, FHL1, FHL2, FLG, FLG2, FLNA, FLNC, FLT1, FN1, FN3K, FTH1, FUBP1, FUBP3, GAPDH, GASK1B, GATD3, GBE1, GC, GCDH, GDI2, GGH, GLO1, GLRX, GLUD1, GMDS, GNB2, GOLIM4, GOT1, GOT2, GPC1, GPD1, GPD1L, GPI, GRHPR, GSDMA, GSN, GSTK1, GSTM3, GSTO1, GSTP1, GSTT1, GYS1, H1-0, H1-10, H1-2, H1-3, H1-4, H2AC12, H2AC14, H2AC20, H2AC6, H2AJ, H2AZ1, H2AZ2, H2BC11, H2BC12, H2BC13, H2BC14, H2BC15, H2BC17, H2BC18, H2BC21, H2BC26, H2BC3, H2BC5, H2BC9, H3-4, HABP2, HADH, HADHA, HADHB, HAPLN1, HBB, HBD, HBG1, HBG2, HEBP2, HIBADH, HINT2, HK1, HMCN1, HMGCS2, HNRNPA1, HNRNPA1L2, HNRNPA2B1, HNRNPA3, HNRNPC, HNRNPCL1, HNRNPCL2, HNRNPCL3, HNRNPD, HNRNPDL, HNRNPH1, HNRNPH3, HNRNPK, HNRNPM, HNRNPU, HP, HP1BP3, HPSE2, HPX, HRC, HRG, HRNR, HSD17B10, HSDL2, HSP90AA1, HSP90AB1, HSP90B1, HSPA1B, HSPA5, HSPA6, HSPA8, HSPA9, HSPB1, HSPB2, HSPB6, HSPB7, HSPB8, HSPD1, HSPE1, HSPG2, HTRA3, IARS2, IDH1, IDH2, IDH3A, IDH3B, IGFALS, IGFBP5, IGFBP7, IGLL1, IL17D, IMMT, INA, IQGAP1, ITGA7, ITGB1, ITIH1, ITIH2, ITIH3, ITIH4, ITIH5, IVD, JUP, KCTD1, KGD4, KIF20B, KIF7, KLKB1, KNG1, KPLCE, KPNB1, KPRP, KRT1, KRT10, KRT14, KRT15, KRT16, KRT17, KRT18, KRT19, KRT2, KRT23, KRT27, KRT3, KRT31, KRT34, KRT36, KRT4, KRT5, KRT6A, KRT77, KRT78, KRT8, KRT80, KRT85, KRT86, KRT9, LAMA2, LAMA4, LAMA5, LAMB1, LAMB2, LAMC1, LAMP2, LANCL1, LAP3, LBP, LDB3, LDHA, LDHB, LDHD, LFNG, LGALS1, LGALS3, LMAN1, LMNA, LMNB2, LOC102723407, LOC102724023, LONP1, LPL, LRG1, LRPPRC, LRRC26, LTF, LUM, LYZ, MAB21L4, MACROH2A1, MAGI2, MAN1A1, MAOA, MAOB, MAPK10, MAPK11, MAPK12, MAPK13, MAPK14, MAPK8, MAPK9, MARK4, MASP1, MATR3, MB, MCCC1, MCCC2, MDH1, MDH2, MDK, ME2, MFAP2, MFAP4, MFAP5, MFGE8, MGP, MGST3, MIF, MLIP, MLYCD, MMAB, MMP23B, MPI, MSH5, MSN, MST1, MT-ATP6, MT-CO2, MT-CO3, MTCH2, MTHFD1, MTX2, MYBPC3, MYH1, MYH10, MYH11, MYH13, MYH14, MYH3, MYH4, MYH6, MYH7, MYH7B, MYH9, MYL12A, MYL12B, MYL2, MYL3, MYL4, MYL5, MYL6, MYLK, MYLK2, MYLK3, MYLK4, MYOC, MYOM1, MYOM3, MYOZ2, NDNF, NDUFA1, NDUFA10, NDUFA11, NDUFA12, NDUFA13, NDUFA2, NDUFA3, NDUFA5, NDUFA6, NDUFA8, NDUFA9, NDUFAB1, NDUFB10, NDUFB11, NDUFB2, NDUFB4, NDUFB5, NDUFB6, NDUFB7, NDUFB8, NDUFC2, NDUFS1, NDUFS2, NDUFS3, NDUFS5, NDUFS6, NDUFS7, NDUFS8, NDUFV1, NDUFV2, NEBL, NEDD8, NID1, NID2, NIPSNAP2, NIPSNAP3B, NME1, NME2, NNT, NPEPPS, NPM1, NPTN, NTN1, NUCLEOLIN, NUDT4, OBSCN, OGDH, OLA1, OLFML1, OLFML3, OPA1, ORM1, ORM2, OTUB1, OXCT1, P2RY8, P4HB, PAFAH1B2, PALLD, PALMD, PAMR1, PARK7, PCBD1, PCBP1, PCCA, PCCB, PCLO, PCMT1, PCOLCE, PCOLCE2, PCSK6, PCYOX1, PDE3A, PDGFRL, PDHA1, PDHB, PDHX, PDIA3, PDIA4, PDIA6, PDK4, PDLIM1, PDLIM3, PDLIM5, PEBP1, PFKM, PFKP, PFN1, PGAM1, PGAM2, PGK1, PGLYRP2, PGM1, PGM5, PHB1, PHB2, PKHD1, PKM, PKP1, PKP2, PLA2G2A, PLCXD3, PLEC, PLG, PLIN4, PLN, PLOD1, PLOD2, PNPO, PODN, POF1B, POSTN, POTEI, PPA1, PPIA, PPIB, PPIF, PPP1R12B, PPP1R12C, PPP1R7, PPP5C, PRDX1, PRDX2, PRDX3, PRDX5, PRDX6, PRELP, PREX2, PRG4, PRKAR2A, PRPH, PRPS1, PRPS2, PRSS1, PRX, PSAP, PSMA2, PSMA5, PSMB3, PSMB6, PSMC3, PSMD3, PTBP1, PTBP3, PTGDS, PTGES2, PTGR1, PTN, PTPN1, PTPN11, PXDN, PYGB, PYGM, QSOX1, RAB15, RAB1B, RAB2A, RAB2B, RAB33B, RAB39A, RAB5B, RAB6A, RAB6B, RABEP1, RAC1, RAC2, RAC3, RAD23A, RAD23B, RALGAPA2, RAN, RANBP17, RAPGEF5, RARRES2, RBMX, RBMXL2, RBP4, REXO2, RHOA, RHOB, RHOC, RNASE4, RNF17, RNH1, RPL14, RPL15, RPL23, RPL26, RPL26L1, RPL27, RPL31, RPL34, RPL35, RPL35A, RPL6, RPL7, RPL7A, RPL8, RPN1, RPS16, RPS18, RPS20, RPS25, RPS27A, RPS3, RPS4X, RPS9, RRAS, RRAS2, RTN4, RYR2, S100A1, S100A10, S100A14, S100A16, S100A4, S100A6, S100A8, S100A9, SAA1, SAA4, SAMM50, SARS2, SCLT1, SDHA, SDHB, SDK2, SELENBP1, SELENOO, SELENOP, SEMA3C, SERPINA1, SERPINA3, SERPINA4, SERPINB10, SERPINB12, SERPINB6, SERPINC1, SERPIND1, SERPINE2, SERPINF1, SERPING1, SFN, SFPQ, SFRP1, SGCG, SH3BGRL3, SLC25A11, SLC25A12, SLC25A3, SLC25A4, SLC2A1, SLC4A1, SLIT2, SMOC2, SMYD1, SOD1, SOD2, SOD3, SORBS1, SORBS2, SPON1, SPP2, SPR, SPRR2A, SPRR2B, SPRR2D, SPRR2E, SPRR2F, SPRR2G, SPTAN1, SPTB, SPTBN1, SRL, SRPX, SRPX2, SRSF1, SRSF3, SRSF7, SSBP1, ST13, STAT3, STAU1, STAU2, STOM, STOML2, SUCLA2, SUCLG1, SUCLG2, SUPT6H, SVEP1, SYNPO2, SYNPO2L, TAGLN, TAGLN2, TALDO1, TANGO2, TCAP, TCP1, TCP11L2, TF, TFAM, TGFBI, TGM2, TGM3, THBS4, TIMP3, TINAGL1, TJP1, TLN1, TLN2, TMED10, TMEM109, TMEM126A, TMEM143, TMEM205, TMEM212, TMEM43, TMOD1, TMSB4X, TNC, TNNC1, TNNI1, TNNI3, TNNT2, TNXB, TOM1, TPI1, TPM1, TPM2, TPM3, TPM4, TPP1, TPSAB1, TPSD1, TPT1, TRAP1, TSKU, TSSK4, TST, TSTD1, TTC3, TTN, TTR, TUBA1B, TUBA1C, TUBA4A, TUBB, TUBB2A, TUBB2B, TUBB3, TUBB4B, TUFM, TXN, TXNRD1, UBA1, UBA52, UBB, UBC, UBE2N, UGDH, UGP2, UNC45B, UQCRB, UQCRC1, UQCRC2, UQCRFS1, UQCRH, UQCRQ, UTS2, VAPA, VCAN, VCL, VCP, VDAC1, VDAC2, VDAC3, VIM, VIT, VPS35, VTN, WDR1, WNT4, XIRP1, XRCC6, YWHAE, YWHAG, YWHAZ, ZWINT
Column: 12014_2024_9500_MOESM3_ESM.xlsx-CRN-H-1_ATTR-H-9_FAIMS-Gene_Symbol

Paper: PMC11223398 (part 4 of 4)
